Paper: PMC12313910
Source: Rummagene, which extracts columns of genes from supplementary tables. Genes are given as human symbols even where the study used another organism, and not in the table's order.

Column: 41538_2025_522_MOESM2_ESM.docx-3-Gene_id
Genes (18): GPR3, RBBP8NL, ETV5, FOXJ1, CLDN2, HSPA1A, HSPA1L, DLX1, BANP, FAM86B1, EIF3CL, NEURL3, WNK4, SEC16B, DUSP6, ANKRD1, NOX1, PLCB2

Column: 41538_2025_522_MOESM2_ESM.docx-3-Gene_name
Genes (20): HSPA1A, BANP, CLDN2, FAM86B1, GPR3, ANKRD1, EIF3CL, PLCB2, HSPA1L, NEURL3, DUSP6, TBCEL-TECTA, DLX1, ZNF532, NOX1, SEC16B, RBBP8NL, WNK4, FOXJ1, ETV5

Column: 41538_2025_522_MOESM2_ESM.docx-4-Gene_id
Genes (308): FAM53A, LOC128125822, EXOC3L4, MBLAC1, SSBP4, HEXD, AMN, RHPN1, KMT5C, NEURL3, AJM1, DUSP6, CROCC, MEX3D, EGR1, S100A1, ZNF628, CITED4, TIPARP, RTN4RL2, PEX39, GREM1, CPT1B, ADRA2C, GCSH, LOC122513141, CDKN2A, PPP1R35, INAFM1, RHBDL1, BICDL2, SLC9C1, CFAP410, RABAC1, ANTKMT, KISS1R, CELF3, CYP2W1, CHST7, C10orf95, TNFRSF11B, FTCD, MIF, PWWP2B, HOXD4, SP5, DNAJC15, PPP1R37, EREG, HSF4, PTRH1, HCFC1R1, MROH6, FEM1A, COL9A3, ACTL10, FOXL2, CTXN1, LRFN1, ITPKA, CPLX1, GAL3ST1, AREG, ZNF593, MEGF6, CRACR2B, CDKN1C, NPW, CCDC102A, KRT10, ZNF444, ADAT3, RHBG, SYCE1L, SDF2L1, DNLZ, TMEM238, CPTP, CBARP, ZNHIT2, FAM171A2, FAM222A, SRPK3, TRABD, ENG, HNRNPUL2, C15orf61, PLPPR3, CHTF18, NME3, COX5B, TBC1D3, TMEM259, SCAND1, YPEL3, GDF1, MRPL34, ZNF787, C1orf122, NOXA1, LAMA1, KREMEN2, IRF2BPL, SPSB3, EVA1B, FAAP20, ZNF771, G0S2, METRN, TEDC1, CPA5, PEX26, DUSP15, MEF2C, EMC6, MXRA8, IRF2BP1, MGAM2, EPPK1, YJEFN3, PPP1R13L, CTU1, REX1BD, FGFBP1, ZDHHC8, CDC42EP5, KIFC2, GATA5, LAMA5, CA12, ZNF775, JOSD2, TMEM191B, FAM110A, ZNF428, ABHD17A, PPP1R16A, PRR22, CKB, SPEG, YDJC, SLC33A2, CASKIN1, CEBPB, SPTBN5, TIGD5, HOXA3, CLIC3, PAQR6, SYT8, CCNP, TF, IER5L, FBXL15, FIGNL2, IRX5, ZNF205, PKD1, COMTD1, PHGR1, GPX1, KCNK15, DDT, GNB1L, RNF208, CHST13, NUDT16L1, SLX9, MZT2B, ANO8, H2AC25, PLEKHH3, TMEM191C, RSKR, HMX2, ZNF865, PPP1R14A, ICAM5, C1QTNF12, ZNF524, TYMP, FBXO10, TCIRG1, NUDT8, SOD3, ADAMTSL2, ZBED1, C9orf40, ATP6V0C, LRRC45, ZNF414, CCDC92B, NRTN, MSX1, MZT2A, TBX1, GLTPD2, NDUFAB1, PPDPF, SLC10A1, C1orf35, CEACAM6, SCARF2, CCDC85B, HBQ1, RCN3, NR2F6, ZNF503, TPGS1, SMIM1, ZFP41, LMTK3, SLC29A4, EPS8L1, CATSPERG, DUSP23, CAPN15, TTBK1, CLDN3, KLHL35, ANKRD23, EGR2, WDR90, H2AX, KIF26A, RAB26, B3GALT5, CCDC71L, CYP1B1, MISP3, ASCL2, NMB, FBRSL1, IGFBP6, PCSK4, MIB2, ZNF668, ZNF296, TUSC1, KCP, BCL3, C1orf53, AGRN, NME1-NME2, ACAP3, ADAMTS13, URAD, MRPL41, VGF, PLEKHN1, DNPH1, HAGHL, TGFBR3L, SSTR5, SLC9A3, UNC93B1, CYP1A1, CEBPD, LAGE3, MAMDC4, CHKB, MAF, ZFPM1, SPPL2B, ENKD1, HES4, C8orf82, ZBTB22, COL18A1, SLX1A, CHRD, CDT1, BICRA, ALPG, VWA1, LMTK1, NAV3, MACROD1, PKMYT1, B4GALNT4, IRX3, PLSCR3, RGS2, SAC3D1, NICOL1, ATP5F1D, ZBTB45, MNX1, ZNF219, CHAD, IDUA, BORCS6, ACOT1, TLCD4-RWDD3, LTBP4, HES6, TMEM160, SLC16A8, LTBP3, NDUFAF8, CHCHD10, TRADD, MRPS26, MPLKIP, H1-10, SCRIB, ZNF580, NT5C

Column: 41538_2025_522_MOESM2_ESM.docx-4-Gene_name
Genes (307): TF, ZNF593, GCSH, ANKRD23, CEACAM6, CPT1B, MBLAC1, URAD, B3GALT5, AREG, IGFBP6, HSF4, LRFN1, MZT2B, NMB, TIPARP, HNRNPUL2, DHFR, RSKR, METRN, INAFM1, TTBK1, ZNF787, MISP3, DNLZ, TBX1, PHGR1, MRPS26, TMEM238, CBARP, CDT1, G0S2, GATA5, MXRA8, ATP6V0C, ZNF444, C1orf35, EGR2, MAMDC4, YJEFN3, CLDN3, YDJC, CITED4, RHBG, SLC16A8, PPP1R13L, MIF, KIFC2, MEGF6, NDUFAF8, ATP5F1D, SSBP4, TGFBR3L, SMIM1, ADAMTSL2, PKD1, CLIC3, DUSP15, C10orf95, EREG, REX1BD, SAC3D1, TYMP, SYCE1L, ACTL10, IER5L, CAPN15, RGS2, ZBTB45, ADAT3, MPLKIP, ZNF628, CPA5, MSX1, FAM171A2, FIGNL2, SSTR5, ALPG, CCDC92B, MZT2A, ACAP3, MRPL34, LAMA1, TCIRG1, CEBPB, RCN3, KIF26A, BICRA, FAM53A, H1-10, C9orf40, LMTK1, CROCC, CHCHD10, RABAC1, CDKN2A, DUSP6, LMTK3, VGF, ZNF580, ZNF503, ENG, ZNF296, DUSP23, WDR90, SLC9C1, NOXA1, SDF2L1, GDF1, DDT, ZNF428, CPTP, PRR22, SLX1A, KISS1R, HOXD4, CCNP, CYP1B1, AMN, PLPPR3, KMT5C, SLC33A2, NR2F6, NME1-NME2, CTXN1, NUDT16L1, TMEM259, COL18A1, KLHL35, COL9A3, EVA1B, SPSB3, NUDT8, SPTBN5, BICDL2, FAAP20, NPW, CELF3, PPP1R16A, SCARF2, FOXL2, DNAJC15, C1orf53, CHRD, C1orf122, ACOT1, IRF2BP1, ZNF865, NDUFAB1, RHPN1, GLTPD2, HOXA3, ZNF775, ZBED1, PWWP2B, PLEKHN1, C1QTNF12, PCSK4, CHAD, ENKD1, CATSPERG, MACROD1, FBXL15, LRRC45, CYP2W1, PKMYT1, FGFBP1, NEURL3, SLC10A1, PTRH1, CHST7, SCAND1, CCDC71L, HES4, TNFRSF11B, S100A1, LAMA5, CCDC102A, ZBTB22, ANO8, KCP, ANTKMT, IRX5, KRT10, TBC1D3, ZNF414, FBXO10, TMEM191C, HAGHL, HBQ1, TRADD, ADRA2C, SRPK3, CA12, NRTN, MEF2C, KCNK15, JOSD2, SCRIB, ZFP41, LTBP4, SP5, RHBDL1, CPLX1, PAQR6, YPEL3, TMEM191B, TMEM160, TPGS1, ASCL2, SLX9, CDKN1C, TUSC1, CCDC85B, TLCD4-RWDD3, CYP1A1, GNB1L, ITPKA, KREMEN2, TRABD, GPX1, PPDPF, MNX1, EPS8L1, NT5C, SLC29A4, NME3, HEXD, NAV3, RAB26, TEDC1, FAM110A, HCFC1R1, CDC42EP5, IRF2BPL, ZNF205, ZNF771, CHST13, CTU1, CHTF18, COX5B, ZNF524, BORCS6, HMX2, RTN4RL2, ADAMTS13, DNPH1, MAF, ZDHHC8, UNC93B1, PPP1R37, CEBPD, SPPL2B, FBRSL1, NICOL1, EPPK1, HES6, BCL3, MEX3D, SPEG, MGAM2, FTCD, EMC6, FAM222A, EGR1, PEX39, GREM1, IRX3, FEM1A, ZFPM1, AJM1, RNF208, CKB, C8orf82, GAL3ST1, CFAP410, ZNHIT2, LAGE3, MROH6, H2AX, C15orf61, TIGD5, MRPL41, CHKB, PPP1R14A, H2AC25, SLC9A3, COMTD1, CASKIN1, CRACR2B, ABHD17A, EXOC3L4, PLSCR3, IDUA, SYT8, ZNF219, PLEKHH3, LTBP3, MIB2, ICAM5, AGRN, B4GALNT4, SOD3, PEX26, VWA1, PPP1R35, ZNF668

Column: 41538_2025_522_MOESM2_ESM.docx-5-Gene_id
Genes (250): TIPARP, ZNF771, LIME1, HBQ1, IRX3, NDUFAF8, BORCS6, YJEFN3, URAD, KLHDC7A, UGT1A7, TNS4, NKX1-2, TGFBR3L, NPW, FAM222A, GREM1, UGT1A4, AREG, SPTBN5, YPEL3, ASCL2, GAL3ST1, TMEM160, GLTPD2, TF, HABP2, ZNF579, MBL2, ZNF444, MZT2A, IDUA, PPP1R14A, NAV3, SLC26A8, FOSL1, MAB21L4, PPP1R35, ZNF775, MIF, TLCD4, LRFN1, TM4SF1, SAC3D1, TMEM238, PWWP2B, CKB, SIX5, CHST13, ENG, SERPINE1, PLA2G2A, KRT10, IFI6, ACTL10, RBBP8NL, MYH7B, CCDC71L, RHBDL1, NCOA7, IRF2BP1, TCF4, MAP6, DRICH1, CUBN, MNX1, MRPS26, FIGNL2, DNPH1, KIF26A, CCL2, NR2F6, EMC6, ABHD8, GCSH, MGAM2, MFSD2A, NMB, REX1BD, CREB3L3, DDIT4, CEACAM6, TESMIN, KRT13, H1-10, FGFBP1, UGT1A1, PLAC8, ZFP41, GPX2, C15orf61, ALDH3A1, TMEM191C, IGFLR1, AHR, CCDC92B, CEACAM7, ALKBH7, ARL14, CELF3, TRIM31, CEACAM5, TIGD5, UGT1A6, CITED4, CCDC85B, KLF6, ATP6V0C, ZNF865, SOX2, LAGE3, NICOL1, CYP1B1, COX5B, CDKN1A, ADAT3, MZT2B, FOXQ1, SOD3, PLXNC1, PKD1L2, CDKN2A, SPICE1, DNAJC15, PROCA1, CLDN3, PHLDA1, IRX5, CCDC183, DUSP15, AJM1, IER3, H2AX, CCNP, DDT, PTRH1, PAQR6, HOXD4, CTXN1, ADRA2C, C1orf122, KLF9, PNPLA7, TXK, GPX1, LRRC26, H2AC25, CCDC102A, SLC33A2, TRADD, ANTKMT, ABCG2, S100A1, KCNK15, GTF2IRD2B, HMX2, ZNF503, SCGB2B2, ZNF524, CTU1, YDJC, ACOT1, HES4, DUT, CPTP, TPGS1, PLA2G12B, CYP2W1, KLF10, MSX1, GCNT3, C1QTNF12, ZNF787, APELA, ZFPM1, CLIC3, FBXL15, EGR1, LAMA1, SCAND1, ALPG, ZNF580, ALPP, RAB26, MGLL, AADAC, SERPINC1, FZD2, DNLZ, CHCHD10, LRRC31, EHF, MLYCD, FEM1A, DUSP5, GSTA1, PMAIP1, UNC93B1, RSPH1, CFAP119, LRRC69, GDPD3, PPDPF, CA12, DUSP6, LUM, MMP1, GATA5, AKAP12, NEURL3, C8orf82, CAPS, IER5L, RGS2, SP5, PHGR1, HOXA3, ZNF219, TNFRSF11B, ZC3H12D, ZNHIT2, PCK1, ABCA7, CHAD, DUSP23, FOS, MTTP, SYCE1L, SCARF2, NRTN, CEBPD, HNRNPUL2, CYP1A1, MAMDC4, AMER3, TRABD2A, VGLL3, TMEM86B, MEX3D, EGR2, EREG, CATSPERG, MROH6, CLDN2, NME3, C10orf95, TUSC1, ATP5F1D, GPRC5A, DOK3

Column: 41538_2025_522_MOESM2_ESM.docx-5-Gene_name
Genes (251): HBQ1, KLF9, DUSP6, DNAJC15, ATP5F1D, KLF6, C10orf95, TESMIN, NRTN, ALDH3A1, NMB, TNFRSF11B, FZD2, RAB26, ZNF444, UGT1A4, NICOL1, UGT1A6, TNS4, MSX1, PPP1R14A, UGT1A1, SERPINC1, ACTL10, ZNF787, C1orf122, CTU1, PPP1R35, C8orf82, IRF2BP1, TMEM191C, AKAP12, SPTBN5, TLCD4, NEURL3, CCDC85B, IGFLR1, MFSD2A, ATP6V0C, ASCL2, MAMDC4, ACOT1, GCNT3, GREM1, DRICH1, CCDC183, EGR2, SCARF2, ARL14, TIGD5, C1QTNF12, SYCE1L, PHLDA1, KLF10, AREG, IER5L, CCDC102A, LRRC26, ADRA2C, COX5B, CYP1A1, CLDN3, PLXNC1, IRX3, PAQR6, PMAIP1, KLHDC7A, TF, PTRH1, SCAND1, SIX5, NCOA7, ABHD8, GTF2IRD2B, HNRNPUL2, ZNF865, YPEL3, CPTP, FIGNL2, MBL2, CFAP119, FOSL1, MAB21L4, PCK1, TMEM238, GPRC5A, MNX1, CDKN1A, EHF, RGS2, PROCA1, MROH6, AHR, UNC93B1, PHGR1, C15orf61, FOS, PKD1L2, FOXQ1, URAD, GPX1, ZNF219, H2AX, LAMA1, LAGE3, PNPLA7, GPX2, LRFN1, ADAT3, IRX5, ZC3H12D, MTTP, NPW, ZNF524, ENG, PWWP2B, ABCA7, TRIM31, EGR1, S100A1, TMEM86B, IDUA, SP5, REX1BD, IFI6, MZT2A, CEACAM6, GSTA1, ALPP, HABP2, CREB3L3, MRPS26, EREG, CAPS, KRT13, FEM1A, BORCS6, NKX1-2, FGFBP1, CLDN2, CCL2, MIF, ZNF579, CA12, PPDPF, CCDC92B, KIF26A, CKB, CEBPD, DDIT4, CLIC3, CHAD, VGLL3, DDT, CYP2W1, TIPARP, SAC3D1, MYH7B, UGT1A7, DUSP5, TGFBR3L, APELA, CDKN2A, LRRC31, MZT2B, FAM222A, MGLL, CEACAM5, CELF3, YJEFN3, LRRC69, DUSP23, CTXN1, SERPINE1, KCNK15, CITED4, CYP1B1, ALKBH7, DOK3, ZNF503, AJM1, NME3, KRT10, TPGS1, GDPD3, DUSP15, RHBDL1, GATA5, AMER3, CHST13, SCGB2B2, ZFP41, MAP6, HOXD4, GCSH, MEX3D, EMC6, ZNF771, SOD3, PLA2G2A, TXK, TRADD, ABCG2, HOXA3, ZNF580, MMP1, DNPH1, NOX5, DUT, H1-10, PLAC8, FBXL15, PLA2G12B, GLTPD2, SOX2, NDUFAF8, MLYCD, GAL3ST1, ZFPM1, MGAM2, TCF4, HES4, YDJC, IER3, NR2F6, TUSC1, CCDC71L, TRABD2A, ALPG, LUM, CUBN, SLC26A8, DNLZ, SLC33A2, ANTKMT, NAV3, HMX2, AADAC, CHCHD10, ZNHIT2, CATSPERG, SPICE1, RSPH1, CCNP, CEACAM7, TMEM160, RBBP8NL, LIME1, ZNF775, H2AC25, TM4SF1
